Paper: PMC10987116
Gene lists read by software from the paper's tables and supplementary files (Rummagene). Names were converted to human gene symbols, whatever the organism studied; row order is not kept.

Column: ADVS-11-2304349-s002.pdf-34-Unnamed_1; ADVS-11-2304349-s002.pdf-38-Unnamed_1
Genes (19): BBS9 C12orf57 C2 C3 C4A C5 C6 C7 C9 CD82 CKLF MIEN1 NUCLEOLIN PLAC8 POLR3F POLR3G POLR3H SUPT20H TBL1XR1
